Source: Rummagene, which extracts columns of genes from supplementary tables. Genes are given as human symbols even where the study used another organism, and not in the table's order.

Genes (10): ACTB, CPS1, ELOVL5, ELOVL7, FADS1, FADS2, KLK3, NKX3-1, RPLP0, SCD
Column: 41420_2026_3332_MOESM1_ESM.pdf-1-Gene

Genes (454): ABL1, AHR, AIRE, APEX1, AR, ARID3B, ARID4A, ARNT, ASCL1, ATF1, ATF2, ATF3, ATF4, ATF5, ATF6, BACH1, BCL11B, BCL3, BCL6, BHLHA15, BHLHE40, BHLHE41, BMAL1, BRCA1, BRD4, BTG2, CDX1, CDX2, CEBPA, CEBPB, CEBPD, CEBPE, CEBPG, CEBPZ, CIITA, CLOCK, CREB1, CREBBP, CREBZF, CREM, CRX, CTBP1, CTCF, CTCFL, CTNNB1, CUX1, CXXC1, DBP, DDIT3, DEAF1, DLX4, DMAP1, DMTF1, DNMT1, DNMT3A, DNMT3B, E2F1, E2F2, E2F3, E2F4, E2F5, E2F6, E4F1, EBF1, EGR1, EGR2, EGR3, EHF, ELF1, ELF3, ELF4, ELF5, ELK1, ELK3, EN1, ENO1, EOMES, EP300, EPAS1, ERF, ERG, ESR1, ESR2, ESRRA, ESRRG, ETS1, ETS2, ETV1, ETV3, ETV4, ETV6, EWSR1, EZH2, FHL2, FLI1, FOS, FOSB, FOSL1, FOSL2, FOXA1, FOXA2, FOXC2, FOXF2, FOXH1, FOXL2, FOXM1, FOXN1, FOXO1, FOXO3, FOXO4, FOXP1, FOXP3, GABPA, GATA1, GATA2, GATA3, GATA4, GATA5, GATA6, GFI1, GLI1, GLI2, GLI3, GRHL2, GRHL3, GTF2I, GTF3A, HAND2, HBP1, HDAC1, HDAC3, HDAC4, HDAC9, HES1, HESX1, HEY1, HHEX, HIC1, HIF1A, HINFP, HMGA1, HMGA2, HNF1A, HNF1B, HNF4A, HOXA1, HOXA10, HOXA7, HOXA9, HOXB13, HOXB7, HOXC8, HR, HSF1, HSF2, HSF4, ID1, ID2, ID3, ID4, IKZF1, ING4, IRF1, IRF2, IRF3, IRF4, IRF6, IRF8, IRF9, ISL1, JARID2, JDP2, JUN, JUNB, JUND, KAT2B, KAT5, KAT6A, KAT7, KDM5A, KDM5B, KDM5C, KLF1, KLF10, KLF11, KLF2, KLF4, KLF5, KLF6, KLF8, KLF9, KMT2A, KMT2B, LEF1, LHX2, LITAF, LMX1B, LRRFIP1, LYL1, MAF, MAFA, MAFB, MAFG, MAFK, MAX, MAZ, MBD1, MBD2, MECOM, MECP2, MED1, MEF2A, MEF2C, MEF2D, MEIS1, MITF, MLXIPL, MSC, MSX1, MSX2, MTA1, MTA3, MTF1, MTF2, MXD1, MXI1, MYB, MYBL1, MYBL2, MYC, MYCN, MYF5, MYOD1, MYOG, NANOG, NCOA1, NCOA2, NCOA3, NCOR1, NCOR2, NEUROD1, NEUROD2, NEUROD6, NEUROG3, NFAT5, NFATC1, NFATC2, NFATC3, NFATC4, NFE2, NFE2L2, NFIA, NFIB, NFIC, NFIL3, NFIX, NFKB1, NFKB2, NFKBIB, NFYA, NFYB, NFYC, NKX2-1, NKX2-2, NKX2-5, NKX3-1, NONO, NOTCH1, NPM1, NR0B1, NR0B2, NR1D1, NR1H2, NR1H3, NR1H4, NR1I2, NR1I3, NR2C1, NR2C2, NR2E1, NR2F1, NR2F2, NR3C1, NR3C2, NR4A1, NR4A2, NR4A3, NR5A1, NR5A2, NRF1, NRG1, NRL, NSD2, OLIG2, ONECUT1, PATZ1, PAX3, PAX5, PAX6, PAX7, PBRM1, PBX1, PDX1, PGR, PITX1, PITX2, PKNOX1, PLAGL1, PML, POU1F1, POU2F1, POU2F2, POU3F2, POU4F1, POU4F2, POU5F1, PPARA, PPARD, PPARG, PPARGC1A, PRDM1, PRDM2, PROX1, PURA, RARA, RARB, RB1, RBPJ, RCOR2, REL, RELA, RELB, REST, RFX1, RORA, RUNX1, RUNX2, RUNX3, RXRA, SATB1, SATB2, SFPQ, SIRT1, SIX1, SMAD1, SMAD2, SMAD3, SMAD4, SMAD5, SMAD6, SMAD7, SMARCA1, SMARCA4, SMARCA5, SMARCC1, SNAI1, SNAI2, SOX10, SOX17, SOX2, SOX4, SOX6, SOX9, SP1, SP2, SP3, SP4, SP7, SPDEF, SPI1, SREBF1, SREBF2, SRF, SRSF2, SRY, SSRP1, STAT1, STAT2, STAT3, STAT5A, STAT5B, STAT6, TADA2A, TAF1, TAL1, TBP, TBPL1, TBPL2, TBX15, TBX2, TBX21, TBX5, TCF12, TCF21, TCF3, TCF4, TCF7L2, TEAD1, TEF, TFAM, TFAP2A, TFAP2B, TFAP2C, TFAP4, TFCP2, TFDP1, TFE3, TGFB1I1, THRA, THRB, TP53, TP63, TP73, TRPS1, TSC22D1, TTF1, TWIST1, TWIST2, UBTF, USF1, USF2, VDR, VHL, VSX2, WT1, XBP1, YBX1, YBX3, YY1, ZBED1, ZBTB16, ZBTB17, ZBTB33, ZBTB4, ZBTB7A, ZEB1, ZEB2, ZFP42, ZFPM1, ZGLP1, ZHX2, ZIC1, ZKSCAN7, ZNF143, ZNF148, ZNF236, ZNF331, ZNF354C, ZNF362, ZNF382, ZNF384, ZNF699, ZNF76, ZNF91
Column: 41420_2026_3332_MOESM2_ESM.xlsx-TF_analysis_C_v_M-TF; 41420_2026_3332_MOESM2_ESM.xlsx-TF_analysis_V_v_M-TF

Paper: PMC13720084
